Gene lists read by software from the paper's tables and supplementary files (Rummagene). Names were converted to human gene symbols, whatever the organism studied; row order is not kept.

Genes (21): CHST12, EXT1, B4GALT4, LAMC1, HS6ST1, FN1, CHST3, CHST14, AGRN, NDST2, B4GALT1, HS3ST1, LAMA5, LAMB2, LAMB1, ST3GAL4, LAMA1, CHST6, B4GALT3, COL4A2, LAMC3
Column: cimb-47-01003.nxml-Table_2-Gene

Genes (9): MAPK3, TGFB1, BMP4, MAPK1, LAMC1, COL4A2, TIMP3, FN1, LAMA1
Column: cimb-47-01003.nxml-Table_3-Gene

Genes (15): IDUA, B4GALT1, CHST6, CHST3, B4GALT4, B4GALT7, CHST12, EXT1, HS3ST1, STC2, GMPPA, QSOX1, NDST2, AGRN, HSPA5
Column: cimb-47-01003.nxml-Table_4-Gene

Paper: PMC12732217
